Paper: PMC11592926
Source: Rummagene, which extracts columns of genes from supplementary tables. Genes are given as human symbols even where the study used another organism, and not in the table's order.

Column: cells-13-01896.nxml-Table_1-Gene
Genes (13): NIPBL HDAC8 STAG1 NCAPG2 SMC1A RAD21 STAG3 NSMCE3 SMC5 NCAPD3 STAG2 MCPH1 SMC3
